Paper: PMC4259010
Source: Rummagene, which extracts columns of genes from supplementary tables. Genes are given as human symbols even where the study used another organism, and not in the table's order.

Column: NIHMS60105-supplement-10.xlsx-PTM_Crosstalk_SUMO_Sites-Gene_names
Caption: phosphorylation, and an additional 47 SUMOylated peptides together with phosphorylation in a non-unique fashion (**Supplementary Table 7**)
Genes (35): ANP32D, BNIP5, CBX3, CBX4, CHD9, CRABP1, DAB1, FOXC2, GTF2I, GTSE1, H4C1, IRF2BP1, L3MBTL2, MKI67, MLLT1, NACC1, NCOR1, NFIL3, NKTR, NOP58, OR4K3, PICALM, PNISR, POLR1G, RBM25, RNF169, RPL14, SCML2, SLX4, SNIP1, TOP2A, TOPORS, TP53, ZBTB21, ZMYM2

Column: NIHMS60105-supplement-6.xlsx-SUMO_Proteins_LFQ-Gene_names
Caption: significant changes in the SUMOylation state of hundreds of proteins (Supplementary Fig. 1A-C and **Supplementary Table 3**)
Genes (788): AATF, ACIN1, ADAR, ADNP, AHDC1, AHNAK, AHR, AHRR, AKR1C2, AKT1, ALKBH5, ALX1, ANXA11, ANXA5, ARHGAP23, ARID3A, ARID4B, ARID5B, ARK2N, ARL14EP, ARL6IP4, ARMC6, ASIP, ASPM, ATAD5, ATF4, ATF6, ATF7, ATRX, AURKB, BARD1, BAZ1A, BAZ1B, BAZ2A, BBX, BCL9L, BCLAF1, BCOR, BCORL1, BEND3, BHLHE40, BLM, BPTF, BRCA1, BRD4, BRD8, BRMS1L, BUD31, BYSL, C19orf47, C1orf35, C5orf24, CALU, CAPZA1, CASP8AP2, CAVIN1, CBLN4, CBS, CBX2, CBX3, CBX4, CBX5, CCAR1, CCDC106, CCDC77, CCNT1, CCT5, CCT6A, CD2BP2, CD3D, CDC20, CDC25B, CDC7, CDC73, CDCA2, CDCA7, CDCA7L, CDK1, CDK9, CDT1, CEBPB, CENPB, CEP72, CFL1, CHAF1A, CHAMP1, CHD1L, CHD3, CHD4, CHD8, CHD9, CHERP, CIZ1, CKB, CLASRP, CLK1, CLSPN, CREB3L2, CRTC2, CRTC3, CRYAB, CSRP2, CTNND1, CWF19L2, DAXX, DBF4, DBP, DCAF13, DCLRE1A, DCTN4, DDB2, DDX17, DDX24, DDX41, DDX42, DDX5, DHFR, DHX15, DHX38, DHX8, DHX9, DLGAP5, DNTTIP1, DNTTIP2, DPF2, DSN1, DSTN, DTL, DTX2, DUS1L, DUSP11, E4F1, EAPP, EHMT1, EIF3D, EIF3I, EIF4A3, EIF4H, ELF1, ELF2, ELF4, EME1, ENTR1, ERF, ESCO2, ETAA1, ETS1, ETS2, ETV3, ETV5, ETV6, EXO1, EXOSC10, EXOSC9, EYA4, FAM50A, FARSA, FBL, FBN1, FBN2, FBRS, FBRSL1, FEN1, FHL2, FHL3, FIGNL1, FLNA, FLYWCH1, FOS, FOSL2, FOXC1, FOXC2, FOXF1, FOXF2, FOXK1, FOXK2, FOXL2, FOXM1, FOXP4, FTO, FTSJ3, FUBP3, FZR1, G3BP2, GALNT2, GAPDH, GATA5, GATA6, GATAD2A, GATAD2B, GCLM, GIPC1, GMPS, GNL2, GNL3, GNL3L, GPANK1, GPATCH2L, GRWD1, GSE1, GTF2I, GTF2IRD1, GTF3C1, GTF3C5, GTPBP4, GTSE1, H4C1, HDAC1, HDAC5, HDAC7, HELLS, HIPK1, HIPK2, HJURP, HMBOX1, HMCES, HMG20B, HMGN5, HNRNPA0, HNRNPA2B1, HNRNPA3, HNRNPC, HNRNPF, HNRNPH1, HNRNPH2, HNRNPH3, HNRNPK, HNRNPL, HNRNPLL, HNRNPM, HNRNPU, HNRNPUL1, HOMEZ, HOXC10, HOXC11, HR, HSF1, HSF2, HSP90AB1, HSPB1, IFI16, IK, IKZF3, INCENP, INTS12, INTS13, IRF2, IRF2BP1, IRF2BPL, ITGA6, ITGAV, JMJD1C, JMJD6, JUN, JUNB, KAT7, KCTD1, KCTD15, KDM2A, KDM2B, KDM3B, KDM4A, KIF18A, KIF22, KIF23, KIF4A, KLF10, KLF4, KLF5, KNL1, KNOP1, KPNA2, L3MBTL2, L3MBTL3, LAMB1, LAMB2, LAMB3, LAMC3, LIG1, LIG3, LIN54, LLPH, LMNA, LMNB1, LRIF1, LRR1, LTAP1, MAFK, MAK16, MAP7, MAPK14, MATR3, MBD1, MBD4, MCM3, MCM4, MCM7, MDC1, MED8, MELK, METTL3, MGA, MIDEAS, MITF, MKI67, MKNK2, MLH1, MLLT3, MORC2, MORC3, MPHOSPH10, MPHOSPH6, MRE11, MSANTD2, MSH6, MSL2, MT1G, MYBL1, MYBL2, MYC, MYL6, MZF1, N4BP2L2, NAB1, NAB2, NACC1, NACC2, NASP, NCAPH, NCOA2, NCOR1, NCOR2, NEIL3, NELFE, NET1, NFAT5, NFATC2IP, NFIL3, NFRKB, NHP2, NIFK, NKRF, NKTR, NOL8, NONO, NOP58, NOSIP, NPAT, NPM1, NPM3, NQO1, NR3C1, NR4A1, NRIP1, NSD2, NSD3, NSMCE2, NSUN2, NSUN5, NUCLEOLIN, NUFIP2, NUMA1, NUP93, NUP98, OBI1, OCA2, OGFR, PABIR2, PARP1, PBK, PBRM1, PCBP1, PCBP2, PCF11, PCYT1A, PDCD4, PDLIM5, PDLIM7, PELO, PES1, PHC2, PHC3, PHF12, PHF14, PHF21A, PHF6, PHF8, PHRF1, PIAS1, PIAS2, PIAS3, PIAS4, PLEK2, PLEKHA2, PMS2, PNKP, PNN, POLD1, POLD3, POLK, POLR1G, POLR2C, POLR3D, POLR3E, POLR3F, PPHLN1, PPIA, PPIE, PPIL2, PPIL4, PPM1G, PPRC1, PRDM11, PRDX1, PRDX6, PRKAA1, PRKCB, PRMT2IP, PRPF31, PRPF38A, PRPF4, PRPF6, PRR12, PRRC2B, PSMA5, PTBP1, PTGES3, PUS7, PYHIN1, QRICH1, QSER1, RACGAP1, RAD18, RAD54L2, RAI1, RALY, RANBP1, RANBP2, RANGAP1, RAVER1, RBAK, RBBP6, RBBP7, RBBP8, RBM10, RBM12B, RBM14, RBM15, RBM15B, RBM22, RBM25, RBM27, RBM28, RBM33, RBM39, RBM4, RBM4B, RBM5, RBM6, RCC1, RCC2, RELA, RFWD3, RLF, RMI1, RNF111, RNF113A, RNF114, RNF168, RNF169, RNF20, RNF216, RNF220, RNF40, RNGTT, RPL13, RPL14, RPL18A, RPL24, RPL27A, RPL3, RPL5, RPL7A, RPRD1A, RPS11, RPS14, RPS16, RPS18, RPS3, RPS5, RPS6KA4, RPS8, RPS9, RREB1, RRP8, RSBN1, RSF1, RSL1D1, RSL24D1, RTF2, RUNX3, SAFB, SAFB2, SALL4, SAMHD1, SAP130, SAP30, SART1, SATB2, SBNO2, SCAF11, SCML2, SENP6, SETD2, SETDB1, SETX, SF3B1, SF3B2, SH2D4A, SIK1, SIX4, SKIL, SLBP, SLF1, SLTM, SLU7, SLX4, SLX9, SMAD4, SMARCA5, SMARCAD1, SMARCC2, SMCHD1, SMTN, SNIP1, SNRNP48, SNW1, SNX3, SOX13, SOX17, SP100, SP3, SPEN, SPIDR, SPINDOC, SPRTN, SRBD1, SRRM1, SRRT, STAMBP, STUB1, SUGT1, SUMO1, SUMO2, SUPT16H, SUPT5H, SUPT7L, SUV39H2, TAF9, TAGLN2, TASOR, TCERG1, TCF12, TCF20, TCF3, TCF7L2, TCOF1, TDG, TDP1, TDP2, TES, TET3, TFAP2A, TFF3, TFPI, THOC1, THOC3, THRAP3, THYN1, TNRC18, TOMM34, TOP1, TOP2A, TOP2B, TOPBP1, TOPORS, TP53, TP53BP1, TRIM24, TRIM28, TRIM33, TRIM41, TRMT112, TRMT5, TRPS1, TSEN34, TSHZ2, TSPYL1, TSR1, TUBA1C, TWF2, TXNIP, U2AF1, UBA2, UBE2I, UBN2, UBR7, UBTF, UHRF1, UHRF2, USP1, USP22, USP3, UTP11, UTP14A, UTP18, UTP4, VGLL3, VIM, VRK1, WDHD1, WDR46, WDR5, WDR70, WDR74, WEE1, WIZ, WRN, WRNIP1, XIAP, XPA, XPC, XRCC1, XRCC5, XRN2, YLPM1, YTHDC1, YY1, YY1AP1, ZBTB1, ZBTB10, ZBTB2, ZBTB20, ZBTB21, ZBTB25, ZBTB33, ZBTB35, ZBTB38, ZBTB4, ZBTB44, ZBTB46, ZBTB48, ZBTB5, ZBTB9, ZC3H11A, ZC3H14, ZC3H18, ZCCHC7, ZEB1, ZEB2, ZFP1, ZFP3, ZFP30, ZFP62, ZFP69B, ZFYVE19, ZHX1, ZIC2, ZKSCAN1, ZKSCAN2, ZKSCAN4, ZKSCAN5, ZKSCAN8, ZMAT2, ZMIZ1, ZMIZ2, ZMYM2, ZMYM3, ZMYM4, ZMYM5, ZMYND11, ZNF12, ZNF121, ZNF133, ZNF142, ZNF143, ZNF146, ZNF148, ZNF16, ZNF17, ZNF180, ZNF184, ZNF189, ZNF195, ZNF205, ZNF224, ZNF225, ZNF227, ZNF234, ZNF235, ZNF24, ZNF251, ZNF263, ZNF267, ZNF28, ZNF280C, ZNF280D, ZNF281, ZNF283, ZNF284, ZNF3, ZNF300, ZNF304, ZNF318, ZNF319, ZNF322, ZNF324, ZNF324B, ZNF326, ZNF331, ZNF33A, ZNF35, ZNF394, ZNF398, ZNF408, ZNF419, ZNF420, ZNF426, ZNF436, ZNF440, ZNF444, ZNF445, ZNF446, ZNF45, ZNF451, ZNF460, ZNF462, ZNF473, ZNF48, ZNF480, ZNF496, ZNF500, ZNF512, ZNF529, ZNF544, ZNF546, ZNF548, ZNF552, ZNF564, ZNF566, ZNF574, ZNF587B, ZNF609, ZNF621, ZNF623, ZNF639, ZNF644, ZNF646, ZNF655, ZNF664, ZNF668, ZNF672, ZNF687, ZNF691, ZNF697, ZNF7, ZNF707, ZNF721, ZNF740, ZNF746, ZNF749, ZNF765, ZNF766, ZNF77, ZNF772, ZNF776, ZNF778, ZNF79, ZNF791, ZNF800, ZNF827, ZNF841, ZNHIT6, ZSCAN12, ZSCAN22, ZSCAN25, ZSCAN29, ZSCAN31

Column: NIHMS60105-supplement-5.xlsx-SUMOylated_Proteins_1_site-Gene_names; NIHMS60105-supplement-12.xlsx-SUMOylated_Proteins_Annotated-Gene_names
Caption: corresponding to 4,361 unique SUMOylation sites (Supplementary Table 1) were identified in 1,606 proteins (**Supplementary Table 2**)
Genes (1488): AATF, ABCB1, ABITRAM, ABRAXAS1, ACBD6, ACIN1, ACTR2, ACTR3, ADAR, ADARB1, ADK, ADNP, AFF4, AFG2B, AGFG2, AHDC1, AHNAK, AHNAK2, AHR, AHRR, AKAP8L, AKR1A1, AKR1C2, AKT1, ALDOA, ALKBH2, ALKBH5, ALMS1, ALX1, AMMECR1, AMOT, AMOTL2, ANGEL2, ANKRD11, ANKRD26, ANLN, ANO3, ANP32B, ANP32D, ANP32E, ANXA1, ANXA11, ANXA5, APEX1, APTX, ARB2A, ARFGAP1, ARFGAP2, ARHGAP23, ARHGEF10, ARID3A, ARID4A, ARID4B, ARID5B, ARK2N, ARL14EP, ARL6IP4, ARMC6, ARPC5, ASF1B, ASIP, ASPM, ASXL2, ATAD5, ATF4, ATF6, ATF7, ATRX, AURKB, BARD1, BAZ1A, BAZ1B, BAZ2A, BBS10, BBX, BCL7A, BCL9L, BCLAF1, BCLAF3, BCOR, BCORL1, BEND3, BHLHE40, BICRA, BLM, BLZF1, BMAL1, BMS1, BNC2, BNIP5, BOD1L1, BPIFB4, BPTF, BRCA1, BRCA2, BRD4, BRD7, BRD8, BRIX1, BRMS1L, BST2, BUB3, BUD13, BUD31, BYSL, C18orf63, C19orf47, C1D, C1orf35, C2orf42, C5orf24, CALD1, CALU, CAMK1D, CAPSL, CAPZA1, CAPZA2, CASP8AP2, CAST, CATSPERT, CAVIN1, CBLN4, CBS, CBX2, CBX3, CBX4, CBX5, CCAR1, CCAR2, CCDC106, CCDC137, CCDC14, CCDC185, CCDC50, CCDC59, CCDC77, CCDC80, CCNT1, CCNT2, CCT2, CCT5, CCT6A, CCT8, CD22, CD2AP, CD2BP2, CD3D, CDC20, CDC23, CDC25B, CDC37, CDC45, CDC5L, CDC6, CDC7, CDC73, CDCA2, CDCA7, CDCA7L, CDK1, CDK11A, CDK11B, CDK13, CDK5RAP3, CDK9, CDT1, CEBPA, CEBPB, CENATAC, CENPB, CENPC, CEP57, CEP72, CFAP263, CFAP36, CFDP1, CFL1, CGAS, CHAC1, CHAF1A, CHAMP1, CHD1L, CHD3, CHD4, CHD6, CHD8, CHD9, CHERP, CHST10, CIRSR, CIZ1, CKAP2, CKB, CLASRP, CLK1, CLK3, CLSPN, CLU, CMIP, CNN2, CNOT6L, COIL, COP1, COTL1, CPLANE1, CPNE1, CRABP1, CRABP2, CREB3L2, CRLF1, CRNKL1, CRTC2, CRTC3, CRYAB, CSNK2B, CSRP1, CSRP2, CTCF, CTDSPL2, CTNNBIP1, CTNND1, CTSL, CTTN, CUEDC2, CUX1, CWC25, CWC27, CWF19L2, CXCL13, CYREN, CYSLTR2, DAB1, DAXX, DBF4, DBP, DCAF13, DCLRE1A, DCTN4, DCUN1D4, DDB2, DDX17, DDX18, DDX19A, DDX24, DDX27, DDX3X, DDX41, DDX42, DDX5, DDX59, DGCR8, DHFR, DHRS4, DHX15, DHX38, DHX8, DHX9, DIS3, DKC1, DLC1, DLGAP5, DNAJC8, DNMT1, DNMT3A, DNTTIP1, DNTTIP2, DPF1, DPF2, DPPA2, DROSHA, DRP2, DSCC1, DSN1, DSTN, DTL, DTWD1, DTX2, DUS1L, DUSP11, E2F7, E4F1, EAPP, EEF2K, EHD1, EHMT1, EIF3D, EIF3E, EIF3I, EIF3K, EIF4A3, EIF4H, ELF1, ELF2, ELF4, ELK4, ELOC, ELP2, EME1, EML4, ENTR1, EPC2, ERF, ERGIC3, ERI1, ESCO2, ESF1, ESRRA, ESYT3, ETAA1, ETS1, ETS2, ETV3, ETV5, ETV6, EXO1, EXOSC10, EXOSC9, EYA4, F7, FAM111A, FAM111B, FAM161A, FAM50A, FAM50B, FANCL, FARSA, FBL, FBN1, FBN2, FBRS, FBRSL1, FBXO5, FCRL5, FEN1, FHL1, FHL2, FHL3, FIGNL1, FIP1L1, FLI1, FLNA, FLYWCH1, FNBP4, FOS, FOSL2, FOXC1, FOXC2, FOXF1, FOXF2, FOXK1, FOXK2, FOXL2, FOXM1, FOXP4, FOXQ1, FSCN1, FTH1, FTO, FTSJ3, FUBP3, FZR1, G3BP2, GABPB1, GABPB2, GADD45A, GALNT2, GAPDH, GAR1, GATA2, GATA5, GATA6, GATAD2A, GATAD2B, GCLM, GDI2, GEMIN5, GGA2, GIPC1, GLT8D2, GLYR1, GMPS, GNB5, GNL2, GNL3, GNL3L, GOLIM4, GON4L, GOPC, GPALPP1, GPANK1, GPATCH2L, GPATCH4, GRB10, GRWD1, GSE1, GSTM3, GTF2F2, GTF2H3, GTF2I, GTF2IRD1, GTF3C1, GTF3C5, GTF3C6, GTPBP4, GTSE1, H2AX, H2BC12, H3-7, H4C1, HDAC1, HDAC2, HDAC5, HDAC7, HDGF, HELLS, HIPK1, HIPK2, HIPK3, HJURP, HLTF, HMBOX1, HMCES, HMG20B, HMGCR, HMGN2, HMGN5, HMGXB3, HNRNPA0, HNRNPA2B1, HNRNPA3, HNRNPC, HNRNPF, HNRNPH1, HNRNPH2, HNRNPH3, HNRNPK, HNRNPL, HNRNPLL, HNRNPM, HNRNPU, HNRNPUL1, HOMEZ, HOXC10, HOXC11, HR, HSF1, HSF2, HSP90AA1, HSP90AB1, HSPA1A, HSPA2, HSPA5, HSPA8, HSPB1, HTATSF1, IFI16, IGF2BP3, IGF2R, IK, IKZF3, IKZF4, IKZF5, IL1RAPL2, ILF2, ILK, INCENP, ING3, INTS12, INTS13, IP6K2, IRF1, IRF2, IRF2BP1, IRF2BPL, ISG20L2, ITGA6, ITGAV, ITGB3BP, ITGB4, ITGBL1, ITPRID2, JADE1, JDP2, JMJD1C, JMJD6, JUN, JUNB, JUP, KANSL1L, KANSL2, KAT6B, KAT7, KCTD1, KCTD15, KDM1A, KDM2A, KDM2B, KDM3B, KDM4A, KDM4C, KDM5A, KDM5B, KDM6A, KDM6B, KIAA1586, KIF18A, KIF22, KIF23, KIF4A, KIT, KLF10, KLF13, KLF15, KLF2, KLF3, KLF4, KLF5, KLF9, KLHL10, KMT2B, KMT5B, KNL1, KNOP1, KPNA2, KRABD3, KRR1, KRT2, KRT7, KRT77, L3MBTL2, L3MBTL3, LAMA3, LAMA5, LAMB1, LAMB2, LAMB3, LAMC3, LARP1, LAS1L, LASP1, LCAT, LCOR, LDHB, LENG8, LIG1, LIG3, LIMS1, LIN54, LLPH, LMNA, LMNB1, LRIF1, LRR1, LRRC42, LSM12, LSM14A, LSM6, LTAP1, LTV1, LUC7L, LYAR, MACROD1, MAD1L1, MAEA, MAFG, MAFK, MAK16, MAP7, MAPK14, MAPRE1, MATR3, MBD1, MBD3, MBD4, MBIP, MCM3, MCM4, MCM7, MDC1, ME1, MEAF6, MECOM, MED6, MED7, MED8, MELK, METTL3, MFAP1, MGA, MID1IP1, MIDEAS, MIER1, MIS18A, MITF, MKI67, MKNK2, MLH1, MLLT1, MLLT10, MLLT3, MLXIP, MORC2, MORC3, MORC4, MPHOSPH10, MPHOSPH6, MPO, MRE11, MROH9, MRTO4, MSANTD2, MSH2, MSH3, MSH6, MSL2, MT1G, MTBP, MTERF4, MTHFS, MYB, MYBL1, MYBL2, MYC, MYL6, MYL9, MYO1B, MYO9A, MYOCD, MYSM1, MZF1, N4BP1, N4BP2L2, NAB1, NAB2, NACC1, NACC2, NAF1, NASP, NBN, NCAPH, NCBP3, NCKAP5, NCOA2, NCOR1, NCOR2, NDUFS5, NEDD8, NEIL3, NELFE, NET1, NF2, NFAT5, NFATC2IP, NFE2L2, NFIL3, NFKB1, NFRKB, NHP2, NIFK, NKRF, NKTR, NMRAL1, NNMT, NOAZFP, NOC3L, NOL10, NOL8, NOLC1, NONO, NOP14, NOP2, NOP56, NOP58, NOSIP, NPAT, NPM1, NPM3, NQO1, NR3C1, NR3C2, NR4A1, NRAP, NRIP1, NSD2, NSD3, NSMCE2, NSUN2, NSUN5, NTMT1, NUCLEOLIN, NUDC, NUFIP1, NUFIP2, NUMA1, NUP153, NUP155, NUP50, NUP93, NUP98, NVL, NXF1, OBI1, OCA2, OCIAD1, OGFR, OR4K3, ORC1, P4HA2, PABIR2, PAICS, PAK1, PALMD, PAPOLG, PARP1, PARP8, PAXBP1, PBK, PBRM1, PCBP1, PCBP2, PCBP4, PCF11, PCNA, PCYT1A, PDCD2, PDCD4, PDLIM5, PDLIM7, PEG10, PELO, PES1, PHC2, PHC3, PHF10, PHF12, PHF14, PHF2, PHF20, PHF20L1, PHF21A, PHF23, PHF3, PHF5A, PHF6, PHF8, PHRF1, PIAS1, PIAS2, PIAS3, PIAS4, PICALM, PIK3C3, PIN1, PINX1, PITPNC1, PLA2G4A, PLAGL2, PLEK2, PLEKHA2, PLEKHA5, PML, PMS1, PMS2, PNISR, PNKP, PNN, POGK, POGZ, POLA1, POLB, POLD1, POLD3, POLK, POLR1C, POLR1G, POLR2A, POLR2C, POLR3C, POLR3D, POLR3E, POLR3F, PPHLN1, PPIA, PPID, PPIE, PPIL1, PPIL2, PPIL4, PPM1G, PPRC1, PRC1, PRDM1, PRDM11, PRDM15, PRDX1, PRDX6, PRKAA1, PRKAA2, PRKCB, PRKDC, PRMT2IP, PRP4K, PRPF3, PRPF31, PRPF38A, PRPF4, PRPF40A, PRPF6, PRPH, PRR12, PRRC2B, PRRC2C, PSIP1, PSMA1, PSMA2, PSMA5, PSMB2, PSMB8, PSMC1, PSMD12, PSMD3, PTBP1, PTBP3, PTGES3, PTPN4, PUF60, PUS7, PUS7L, PYHIN1, QRICH1, QSER1, RABGGTB, RACGAP1, RACK1, RAD18, RAD51AP1, RAD54L2, RAI1, RALY, RANBP1, RANBP2, RANGAP1, RAPGEF1, RARG, RAVER1, RB1CC1, RBAK, RBBP4, RBBP6, RBBP7, RBBP8, RBM10, RBM12B, RBM14, RBM15, RBM15B, RBM17, RBM22, RBM25, RBM26, RBM27, RBM28, RBM33, RBM39, RBM4, RBM41, RBM4B, RBM5, RBM6, RBM8A, RCC1, RCC2, RCHY1, RCOR2, RECQL4, REL, RELA, REV1, REXO4, RFC1, RFWD3, RIF1, RLF, RMI1, RNASEH2A, RNASEH2B, RNF111, RNF113A, RNF114, RNF168, RNF169, RNF187, RNF2, RNF20, RNF213, RNF216, RNF220, RNF40, RNGTT, RNPEP, RPA1, RPAP3, RPL10A, RPL11, RPL13, RPL14, RPL17, RPL18A, RPL21, RPL24, RPL26L1, RPL27, RPL27A, RPL28, RPL3, RPL38, RPL5, RPL7A, RPL8, RPN2, RPRD1A, RPRD1B, RPS10, RPS11, RPS14, RPS16, RPS18, RPS23, RPS24, RPS3, RPS3A, RPS5, RPS6KA4, RPS8, RPS9, RREB1, RRP15, RRP8, RRS1, RSBN1, RSBN1L, RSF1, RSL1D1, RSL24D1, RSRC2, RTF2, RTL1, RTL4, RUBCNL, RUNDC3B, RUNX3, RUVBL1, S100A4, SAE1, SAFB, SAFB2, SALL4, SAMD1, SAMHD1, SAP130, SAP18, SAP30, SAP30BP, SART1, SATB2, SBNO2, SCAF11, SCMH1, SCML2, SENP6, SERBP1, SETD2, SETDB1, SETX, SF3A1, SF3A2, SF3B1, SF3B2, SF3B6, SH2D4A, SH3GLB1, SH3PXD2B, SHPRH, SIK1, SINHCAF, SIX4, SKA1, SKIL, SLBP, SLF1, SLTM, SLU7, SLX4, SLX4IP, SLX9, SMAD4, SMARCA4, SMARCA5, SMARCAD1, SMARCC1, SMARCC2, SMARCD2, SMARCE1, SMC3, SMC6, SMCHD1, SMTN, SND1, SNIP1, SNRNP48, SNRPD2, SNU13, SNUPN, SNW1, SNX3, SOX13, SOX17, SP1, SP100, SP140L, SP3, SPATA13, SPDL1, SPEN, SPICE1, SPIDR, SPINDOC, SPRTN, SPRYD3, SPTY2D1, SRBD1, SRFBP1, SRM, SRRM1, SRRT, SRSF7, SSB, SSH3, SSNA1, SSR4, STAMBP, STAT1, STEEP1, STIP1, STUB1, SUB1, SUDS3, SUGP1, SUGP2, SUGT1, SUMO1, SUMO2, SUMO3, SUPT16H, SUPT20H, SUPT3H, SUPT5H, SUPT7L, SUV39H2, SYF2, SYMPK, TACC1, TADA3, TAF1, TAF3, TAF6, TAF7, TAF9, TAGLN2, TASOR, TBL1XR1, TBP, TCEAL1, TCERG1, TCF12, TCF20, TCF3, TCF7L2, TCOF1, TDG, TDP1, TDP2, TEAD1, TENT4B, TERF2, TERF2IP, TES, TET3, TEX14, TFAP2A, TFF3, TFPI, TGFB1, THAP1, THAP5, THOC1, THOC3, THRAP3, THSD7B, THYN1, TIGD1, TLE3, TMA16, TMEM130, TMEM183A, TMOD3, TMPO, TNRC18, TOMM34, TOP1, TOP2A, TOP2B, TOPBP1, TOPORS, TP53, TP53BP1, TPM2, TPM4, TPT1, TRAIP, TRERF1, TRIM24, TRIM28, TRIM33, TRIM41, TRMT112, TRMT5, TRPS1, TSEN34, TSHZ2, TSPYL1, TSR1, TTC33, TTK, TTLL12, TUBA1B, TUBA1C, TUBA4A, TUBB, TWF2, TXNIP, TYMS, U2AF1, U2AF2, U2SURP, UACA, UBA1, UBA2, UBE2E1, UBE2I, UBN1, UBN2, UBQLN4, UBR7, UBTF, UBXN6, UHRF1, UHRF2, UIMC1, URB1, USF1, USP1, USP13, USP22, USP3, USP37, UTP11, UTP14A, UTP18, UTP23, UTP3, UTP4, UVRAG, VCP, VEZF1, VGLL3, VHL, VIM, VPS50, VRK1, WDHD1, WDR3, WDR33, WDR46, WDR5, WDR70, WDR74, WDR75, WDR76, WEE1, WIZ, WRN, WRNIP1, WTAP, XIAP, XPA, XPC, XRCC1, XRCC5, XRN2, YEATS2, YLPM1, YTHDC1, YY1, YY1AP1, YY2, ZBTB1, ZBTB10, ZBTB11, ZBTB2, ZBTB20, ZBTB21, ZBTB25, ZBTB3, ZBTB33, ZBTB35, ZBTB38, ZBTB4, ZBTB43, ZBTB44, ZBTB46, ZBTB48, ZBTB5, ZBTB6, ZBTB7A, ZBTB9, ZC3H11A, ZC3H12A, ZC3H13, ZC3H14, ZC3H18, ZC3H8, ZCCHC7, ZCCHC9, ZEB1, ZEB2, ZFHX4, ZFP1, ZFP3, ZFP30, ZFP62, ZFP69B, ZFP90, ZFYVE19, ZHX1, ZIC2, ZKSCAN1, ZKSCAN2, ZKSCAN4, ZKSCAN5, ZKSCAN8, ZMAT2, ZMIZ1, ZMIZ2, ZMYM1, ZMYM2, ZMYM3, ZMYM4, ZMYM5, ZMYM6, ZMYND11, ZMYND19, ZNF107, ZNF12, ZNF121, ZNF133, ZNF134, ZNF14, ZNF140, ZNF141, ZNF142, ZNF143, ZNF146, ZNF148, ZNF155, ZNF16, ZNF160, ZNF169, ZNF17, ZNF174, ZNF175, ZNF18, ZNF180, ZNF181, ZNF182, ZNF184, ZNF189, ZNF195, ZNF205, ZNF211, ZNF214, ZNF221, ZNF224, ZNF225, ZNF226, ZNF227, ZNF229, ZNF234, ZNF235, ZNF239, ZNF24, ZNF250, ZNF251, ZNF26, ZNF260, ZNF263, ZNF266, ZNF267, ZNF28, ZNF280C, ZNF280D, ZNF281, ZNF283, ZNF284, ZNF3, ZNF300, ZNF302, ZNF304, ZNF318, ZNF319, ZNF320, ZNF322, ZNF324, ZNF324B, ZNF326, ZNF331, ZNF333, ZNF337, ZNF33A, ZNF33B, ZNF34, ZNF343, ZNF35, ZNF354B, ZNF362, ZNF383, ZNF394, ZNF398, ZNF408, ZNF41, ZNF415, ZNF416, ZNF417, ZNF419, ZNF420, ZNF426, ZNF430, ZNF431, ZNF436, ZNF440, ZNF441, ZNF444, ZNF445, ZNF446, ZNF45, ZNF451, ZNF460, ZNF462, ZNF468, ZNF473, ZNF48, ZNF480, ZNF483, ZNF484, ZNF485, ZNF490, ZNF492, ZNF496, ZNF500, ZNF512, ZNF512B, ZNF513, ZNF518A, ZNF525, ZNF529, ZNF543, ZNF544, ZNF546, ZNF548, ZNF549, ZNF550, ZNF552, ZNF555, ZNF559, ZNF564, ZNF565, ZNF566, ZNF567, ZNF57, ZNF571, ZNF572, ZNF573, ZNF574, ZNF578, ZNF584, ZNF586, ZNF587, ZNF587B, ZNF589, ZNF594, ZNF607, ZNF609, ZNF611, ZNF615, ZNF616, ZNF619, ZNF621, ZNF622, ZNF623, ZNF624, ZNF627, ZNF639, ZNF644, ZNF646, ZNF655, ZNF66, ZNF660, ZNF664, ZNF668, ZNF669, ZNF670, ZNF672, ZNF675, ZNF680, ZNF687, ZNF691, ZNF695, ZNF697, ZNF699, ZNF7, ZNF700, ZNF701, ZNF707, ZNF709, ZNF714, ZNF721, ZNF740, ZNF746, ZNF749, ZNF76, ZNF761, ZNF765, ZNF766, ZNF768, ZNF77, ZNF770, ZNF772, ZNF775, ZNF776, ZNF778, ZNF780B, ZNF783, ZNF784, ZNF79, ZNF791, ZNF792, ZNF800, ZNF805, ZNF808, ZNF81, ZNF814, ZNF816, ZNF823, ZNF827, ZNF836, ZNF84, ZNF841, ZNF845, ZNF85, ZNF852, ZNF860, ZNF865, ZNF888, ZNHIT6, ZRANB2, ZSCAN12, ZSCAN20, ZSCAN21, ZSCAN22, ZSCAN25, ZSCAN26, ZSCAN29, ZSCAN31, ZSCAN32, ZSWIM5, ZSWIM6, ZWINT, ZXDC

Column: NIHMS60105-supplement-5.xlsx-Putative_SUMO_targets_0_sites-Gene_names
Caption: corresponding to 4,361 unique SUMOylation sites (Supplementary Table 1) were identified in 1,606 proteins (**Supplementary Table 2**)
Genes (826): AAAS, AASDHPPT, ABT1, ACOT7, ACTL6A, ACTR8, ADAM15, ADAM17, ADAM9, ADARB2, ADAT1, ADNP2, ADSL, AFG2A, AFMID, AGRN, AIP, AJUBA, AKAP8, AKIRIN2, ALX4, ANAPC7, ANXA4, APEX2, AR, ARG1, ARHGAP11A, ARHGAP39, ARHGEF1, ARHGEF16, ARHGEF3, ARNT, ARPC3, ASH1L, ASNS, ASXL1, ATAD2, ATF6B, ATL3, ATN1, ATP6AP1, ATP6V1A, ATXN1L, ATXN2, ATXN2L, ATXN3, AUNIP, AUTS2, AXIN1, AZGP1, BANP, BCL3, BCL6, BEGAIN, BLMH, BMP1, BMP2K, BOLA2, BRCC3, BRD1, BRD9, BRIP1, BRWD1, BSG, BUD23, C14orf93, C9orf78, CACTIN, CALML5, CARD14, CASP1, CASP14, CASP6, CASP7, CASZ1, CAT, CBFA2T2, CBFB, CBLL1, CBR1, CBX1, CBX8, CC2D2A, CCDC34, CCDC47, CCDC85C, CCDC97, CCNH, CCNL1, CCT3, CCT4, CDC25A, CDC40, CDCA4, CDCA8, CDKN1A, CDKN2AIP, CDSN, CEBPD, CENPN, CENPT, CEP295, CEP95, CFH, CHD1, CHD2, CHD7, CHEK1, CHFR, CHTF18, CIAO1, CIC, CITED2, CKS2, CLK2, CLK4, CLNS1A, CNN3, CNOT1, CNOT8, COL17A1, COL4A2, COPA, COPS6, CPEB4, CPSF2, CPSF7, CREB5, CSE1L, CSNK1D, CSRNP1, CSRNP2, CSTA, CTBS, CTDP1, CTNNB1, CTNNBL1, CWF19L1, CYP3A5, DCAF6, DCAF8, DCD, DCLRE1B, DCPS, DCUN1D5, DDN, DDX1, DDX21, DDX31, DDX47, DDX50, DDX51, DDX52, DDX54, DEK, DHX33, DHX37, DLX6, DMAP1, DMBT1, DMXL1, DNAJA1, DNAJB6, DNMT3B, DSC1, DSC3, DSG1, DSP, DUS2, DUS3L, DVL2, DVL3, DYRK1A, EBF1, ECM1, EDC3, EEF2, EEFSEC, EFHC1, EGFL7, EGFR, EHMT2, EIF2B3, EIF2S1, EIF3G, EIF3L, EIF4B, EIF6, EIPR1, ELK1, ELL2, EMC10, EMC7, ENGASE, ENO1, EPAS1, ERBIN, ERCC4, ERCC5, ERG, ERGIC2, ESD, ESS2, ETV1, ETV4, EXOSC2, EYA3, EZH2, FAF1, FAM120B, FAM199X, FAM222B, FAM53C, FASN, FIZ1, FKBP4, FOXJ2, FOXL1, FOXN2, FOXP1, FRG1, FRMD6, FRMD8, FTSJ1, FXR1, G3BP1, G6PD, GABPA, GANAB, GAS2L1, GDAP2, GGNBP2, GINS4, GIT2, GLI2, GLI3, GLI4, GLIS1, GLIS3, GLRX3, GLUL, GMEB1, GNAS, GPATCH2, GPATCH3, GPKOW, GPSM1, GRINA, GRN, GTF2B, GTF2H2C, GTF3C2, GTF3C4, HAPSTR1, HASPIN, HBP1, HDAC4, HDLBP, HDX, HELZ, HEY1, HLX, HMX3, HOOK2, HOXA1, HOXA10, HOXC13, HOXC9, HRC, HROB, HSP90B1, HUNK, ID3, IER2, IER5L, IGF1R, IGFBP5, IGFBP7, ILKAP, IMP3, IMP4, INO80, INO80D, INO80E, IQSEC1, IRAK2, IRF2BP2, ITM2C, JADE3, JCHAIN, JRK, KANK4, KANSL1, KAT5, KDM1B, KDM4B, KDM7A, KIF18B, KIF20A, KIF24, KIF2C, KIN, KLF12, KLHL11, KLHL9, KLK7, KMT2C, KMT2E, KPLCE, KPRP, KRI1, KTI12, LACRT, LAMC1, LARP4, LCN1, LCORL, LENG9, LEO1, LGALS7, LIMD1, LIN37, LIN9, LMO7, LONRF3, LRCH1, LRRC27, LRWD1, LSM11, LTBP3, LTBP4, LTF, LYZ, MAFA, MAFF, MAML1, MAML2, MAMLD1, MAP2K7, MAP3K11, MAP7D1, MAP7D3, MARCHF7, MASTL, MAT2A, MAZ, MBTD1, MCM2, MCM8, MCMBP, MECP2, MED17, MEF2A, MEF2C, MEF2D, MEIS1, MEN1, MEPCE, METAP1, MFF, MIB2, MIDN, MISP, MITD1, MKS1, MKX, MLF2, MLH3, MLLT6, MLST8, MLXIPL, MN1, MNAT1, MPP2, MRNIP, MRTFA, MSANTD4, MSL1, MSL3, MSX1, MSX2, MTF2, MTFR2, MUS81, MUTYH, MYNN, MYPN, NAA10, NAA11, NAA40, NAE1, NARF, NAT1, NCCRP1, NCOA1, NCOA3, NDC80, NDUFA8, NDUFB10, NDUFB4, NEFH, NEK7, NFE2, NFE2L1, NFIB, NFIC, NFIX, NFKB2, NFKBIL1, NGDN, NIN, NIPBL, NKD1, NKD2, NKX2-5, NKX3-1, NLE1, NOB1, NOP16, NOP9, NR2C1, NR4A2, NSFL1C, NSL1, NSMF, NTHL1, NUAK1, NUB1, NUDCD2, NUDT4, NUP37, NUP43, ODF2, OGA, OGFOD1, ONECUT2, OTUB1, P3H4, P4HA1, P4HTM, PA2G4, PABIR1, PABPN1, PALB2, PARN, PARPBP, PAX6, PBX1, PCSK9, PDCD11, PDLIM3, PFAS, PHF13, PHGDH, PHIP, PHLDA2, PHLDB3, PIGZ, PIK3R3, PIMREG, PIP, PITHD1, PKN3, PKP1, PLAUR, PLEKHG4, PLRG1, PMF1, PMPCA, PMVK, PNCK, PNRC1, PODNL1, POF1B, POGLUT2, POLA2, POLD2, POLDIP3, POLH, POLL, POLR1E, POLR2B, PPA1, PPARGC1A, PPARGC1B, PPIG, PPIH, PPP1CC, PPP1R10, PPP1R26, PPP1R3C, PPP2R2A, PPP2R2D, PPP4C, PPWD1, PRCC, PRDM2, PRDX2, PRICKLE3, PRKAR2B, PRKCI, PRKRA, PRMT7, PRPF18, PRR14, PRR4, PSMB1, PSMB3, PSMB4, PSMC3, PSMC3IP, PSMD4, PSMD8, PSMG1, PSPC1, PTPN2, PWWP2B, PYGO2, RABEPK, RAD54B, RAD54L, RAE1, RANBP3, RBM12, RBM19, RBM34, RBM45, RBM47, RBM48, RCCD1, RCOR1, RCOR3, RDH11, RECQL5, RESF1, RFX7, RHOB, RHOBTB2, RIMS1, RIN1, RING1, RIOK2, RIOX2, RNASEH1, RNF138, RNF4, RP9, RPL15, RPL4, RPL6, RPL7L1, RPN1, RPRD2, RPS21, RPS6, RPS6KA3, RPS6KB2, RPS7, RPUSD2, RRP1B, RSPH3, RTCB, RTEL1, RUNX1, RUNX2, RUVBL2, RXRA, RXRB, S100A11, S100A6, S100A7, S100A8, S100A9, SACK1A, SACK1D, SACK1G, SAMD11, SART3, SBDS, SBSN, SCARA3, SCNM1, SDF2L1, SDF4, SEC16A, SEC31A, SELENBP1, SELENOO, SEMA3A, SENP2, SENP3, SERPINB12, SETD5, SF1, SF3A3, SFN, SHC1, SHLD2, SIN3A, SIRT1, SIRT6, SIVA1, SIX1, SIX5, SKA3, SLC39A10, SLC39A6, SLC39A7, SLFN5, SMAD5, SMARCAL1, SMOC1, SNRNP40, SNX27, SOBP, SON, SORBS2, SORCS2, SOWAHC, SPATA2, SPC24, SPECC1, SPINK5, SPOUT1, SQSTM1, SRP72, SRRM2, SRSF1, SRSF3, SRSF5, SRSF6, SRSF9, SSRP1, SSU72, STC2, STIL, STIM2, STK17A, STK38, SUMF2, SURF2, SUV39H1, SUZ12, SWAP70, SYDE2, SYNGAP1, SYNM, TAF10, TAF15, TAF1C, TAF1D, TAF4, TAF9B, TASOR2, TATDN2, TBCE, TBX1, TBX3, TCEA2, TCEAL9, TCF19, TCF7, TCP1, TEAD2, TEAD3, TEAD4, TENT2, TENT4A, TET2, TFAP2C, TFAP4, TFCP2, TFEB, TGM1, TGM3, THAP10, THAP11, THAP4, THOC6, TICRR, TIGD5, TIMP1, TKT, TLE5, TMOD1, TNFAIP1, TNFAIP2, TNS2, TOE1, TONSL, TOP3A, TOR1AIP1, TOR4A, TPI1, TPRN, TRA2A, TRA2B, TRAF3IP2, TRAF4, TRAFD1, TRIB1, TRIB3, TRIM11, TRIM35, TRIM37, TRIM38, TRIM65, TRIP10, TRIP13, TRIP6, TRMT1, TRMT1L, TRMT2A, TRUB1, TSC22D1, TSEN2, TSEN54, TSPYL2, TTN, TUBGCP6, TXN, UBAC1, UBE2T, UBP1, UBR5, UBXN1, UCHL3, UCHL5, UCKL1, UNG, UPF1, USP11, USP28, USP34, USP39, USP42, USP48, USP7, UTP25, UTP6, UVSSA, VAV3, VCPIP1, VDR, VPS72, VSIR, WAC, WAPL, WDR12, WDR36, WDR55, WDR6, WDR77, XAB2, XBP1, YBX1, YJU2B, YPEL5, YWHAE, ZBED3, ZBED4, ZBTB12, ZBTB14, ZBTB17, ZBTB34, ZBTB37, ZBTB40, ZC3H3, ZC3H6, ZCCHC10, ZDBF2, ZFAT, ZFP91, ZFPM1, ZGPAT, ZHX2, ZHX3, ZIC5, ZKSCAN3, ZNF114, ZNF202, ZNF212, ZNF217, ZNF282, ZNF296, ZNF316, ZNF317, ZNF335, ZNF346, ZNF367, ZNF37A, ZNF384, ZNF397, ZNF410, ZNF507, ZNF517, ZNF526, ZNF530, ZNF557, ZNF579, ZNF580, ZNF581, ZNF592, ZNF598, ZNF618, ZNF628, ZNF629, ZNF638, ZNF652, ZNF689, ZNF692, ZNF696, ZNF70, ZNF710, ZNF74, ZNF777, ZNF786, ZNF787, ZNF789, ZNF8, ZNF839, ZSCAN30, ZSCAN9, ZSWIM8, ZSWIM9, ZZZ3

Column: NIHMS60105-supplement-9.xlsx-SUMOylated_Enzymes-Gene_names
Caption: family members, seven ubiquitin proteases, seven acetyltransferases, ten deacetylases, 22 methyltransferases and 13 demethylases (**Supplementary Table 6**)
Genes (147): ADK, AKT1, ALKBH2, ALKBH5, AURKB, BARD1, BAZ1B, BRCA1, BRCA2, CAMK1D, CCT8, CDC23, CDC25B, CDC7, CDK1, CDK11A, CDK11B, CDK13, CDK9, CHD3, CHD4, CKB, CLK1, CLK3, DDX17, DDX18, DDX3X, DHX38, DHX8, DHX9, DLGAP5, DNMT1, DNMT3A, DUSP11, EEF2K, EHMT1, EIF4A3, FANCL, FBL, FTO, FTSJ3, GTPBP4, HDAC1, HDAC2, HDAC5, HDAC7, HIPK1, HIPK2, HIPK3, HMGXB3, IGF2R, ILK, IP6K2, JMJD6, KAT6B, KAT7, KDM1A, KDM2A, KDM2B, KDM4A, KDM4C, KIT, KMT2B, KMT5B, MACROD1, MAPK14, MELK, METTL3, MKNK2, MSH2, MSH6, MYL6, MYSM1, NACC2, NCOA2, NCOR1, NNMT, NOP2, NSD2, NSD3, NSUN2, NSUN5, NTMT1, PAK1, PBK, PHF2, PHF8, PIK3C3, PNKP, PPIL2, PPM1G, PRKAA1, PRKAA2, PRKDC, PRP4K, PSMC1, PTPN4, RBBP6, RCHY1, RFWD3, RNF111, RNF168, RNF187, RNF20, RNF213, RNF220, RNF40, RPS6KA4, RRP8, RUVBL1, SETD2, SETDB1, SIK1, SMARCA5, SMARCE1, STAMBP, STUB1, SUDS3, TAF1, TEX14, TOP2A, TOPORS, TP53, TRIM24, TRIM28, TRIM33, TRMT112, TTK, TYMS, UBE2E1, UBE2I, UBR7, UHRF1, UHRF2, USP1, USP13, USP22, USP3, USP37, VCP, VHL, VRK1, WEE1, WRNIP1, XIAP, XRCC5, ZBTB7A
